Paper: PMC8710573
Source: Rummagene, which extracts columns of genes from supplementary tables. Genes are given as human symbols even where the study used another organism, and not in the table's order.

Column: DataSheet_1.docx-1-Probe
Caption: reagents, retrieval and incubation conditions as well as histological scoring criteria are listed in **Supplementary Table 1**  Click here for additional data file
Genes (23): FOXP1 CAV1 PECAM1 SERPINF1 CXCL10 PRMT5 SOCS5 F2 TIMP2 P2RX4 BMPER ANGPTL1 ANGPT2 AGT SMAD4 HSH2D ANGPT1 FLT3LG TCF4 CAVIN2 ANG FLT3 TGFBR1
